Paper: PMC8043893
Gene lists read by software from the paper's tables and supplementary files (Rummagene). Names were converted to human gene symbols, whatever the organism studied; row order is not kept.

Column: 395_2021_865_MOESM1_ESM.xls-GPM10000002938_-_Control_H1_xls-Identifier
Caption: Electronic supplementary material 1 (XLS 162 kb)
Genes (511): CELF4, CSRP1, PAGE5, GPATCH4, PRKCQ, SACS, RASD1, CFAP65, SPRR1A, RPL19, LIAT1, KRT80, EDN1, RPS4X, TSPAN19, DNMT1, H1-0, GNA12, BNC1, ZCCHC17, IRX5, RPL15, ZNF207, RAB3B, CRYAB, DSP, GNL2, MCCC1, RPS14, FSCN1, KRT17, SDAD1, SRRM2, NUCLEOLIN, HNRNPA1, H1-3, TBC1D4, PLEC, FXR1, DDX23, MYH6, PHOX2B, PARP1, DNAI7, RPL24, RALGAPA2, CSRP2, H3-3A, MAP1A, MTDH, RPL13A, SUMO2, FGF2, AP2M1, RPS11, PUM3, PDLIM5, STT3B, ZC3H15, AZGP1, NEMF, RPL32, ENO1, SP110, SYTL4, LGALS7B, KNOP1, GTPBP2, FCF1, FABP7, PRDM10, KRT78, RPL37, ZNF880, DNAJC9, SLTM, DMXL2, MRPS11, H2AC20, ACTG1, RPL31, RPL21, TOP2B, ARPC1B, KRT19, RPL7A, CA3, ZNF217, LDHA, RPL26, KRT16, CDC5L, NPM1, DDX50, SHFL, RRS1, PHF2, RILP, RPS6, TAOK2, PPP1R15B, UTP11, RB1CC1, RNH1, RPL36AL, UTP14A, GPR12, DSG1, KRT23, ANXA2, NOP2, ZNF512B, RPL36A, PPIA, BRIX1, FABP5, SELENOH, ZNF449, POP1, CENPC, ACTB, HRNR, KRT9, MDK, ARG1, MRPS12, HNRNPA2B1, KRT28, HNRNPU, KRT10, GNL3, U2AF2, BTF3, POLR1G, PSIP1, RAI1, SYTL2, NOP58, GPR176, RPS8, TEPSIN, CSTA, MYH9, RBM34, PDZD7, NIFK, RCC1, NAT10, TTC34, SNRNP27, SCAF1, PCSK4, GNAI2, TMA16, RGS1, TCOF1, HMGA2, ARL6IP4, KRT2, LRRC59, SRPK2, DCD, RPL14, SRSF11, RPS7, TTR, RPL22, MYCBP2, VIM, KRT5, WDR1, HMGB1, TAOK3, SURF6, HSP90AB1, COL4A4, SEC31A, HEY1, KRT6A, HSPA8, WFIKKN2, REXO4, PRPF40A, RNPS1, GAPDH, XPC, DISP2, UBR4, RPL3, DGKA, BBX, FA2H, ASMT, PTMS, CKB, MAGI1, PDIA5, RPL34, UTP23, RRP1, PPP2R2A, FAR1, GFAP, DBN1, SERPINB12, BLM, GNB1, DSTN, RPL7, S100A8, RPS26, RFWD3, DNAJC21, HSPB1, RPL30, CAPN15, EEF2, HBA2, FAU, ANKRD17, RAC1, RPL28, HNRNPM, LARS1, NDUFA3, EEF1A1, RPS16, NACA, LUC7L, RPS24, DOCK4, TOP1, HBB, RPL6, AZU1, FRG1, LUC7L2, ISG20L2, FBL, RPL8, RRBP1, ATP1A1, RBM25, TRIM24, RPL5, UPF3B, MACROH2A2, RPL10, RPL35, KRT3, SRPK1, IGFBP3, RPL4, UCHL1, RPS9, RPS3A, CALML5, DSC1, IFT38, RBMXL1, RPL29, TRIP12, IFI16, SMARCA1, DLGAP4, DDX56, PRPF38B, CASR, FHL1, PKP1, IGFBP7, SCAF11, MACROH2A1, NKAP, KRT6C, RPS27A, SEC14L1, PA2G4, MAP7D1, NANOS1, RPL38, TUBB, CKMT1B, AP3D1, KRT14, RRP12, LYZ, MRPL13, RPL23, RPL18, RPL27, SUB1, HP1BP3, LGALS1, MAP4, ADAMTS1, CCN1, ELAPOR2, MAP1B, PFN1, FUS, VDAC2, DEK, SULF1, H1-2, KMT2A, DDX46, VCP, DKC1, CYP4Z1, CALD1, CASP14, PPIG, BAZ1B, PI4KA, CCDC137, RAN, NOC3L, ARF4, RET, THBS1, CNTRL, UBA52, TAOK1, CXXC1, RPL13, LUC7L3, LAMB4, RRP1B, EIF5B, PCCA, RPL35A, DDX54, AHCTF1, S100A7, CTCF, BOP1, MKI67, WWC2, FLG2, TSPYL5, KDM5A, FLG, PRRC2B, HHIP, ZNF706, KRT73, H2BC18, H1-4, PLA2G3, RPS25, DOK3, UBTF, EED, CHD3, RPS19BP1, DNTTIP2, ARGLU1, PHIP, MRPL15, CDSN, HSPA5, ACTA1, CRTAP, JUP, RPL27A, RBMX2, SPATS2L, MRPL32, AHDC1, RPS27, IGFBP5, MSN, DDX21, RACK1, H1-5, KRT7, EBNA1BP2, C1orf167, CCDC80, NOM1, CHD2, PTN, RPS27L, RPL36, POLR1F, TBX18, MYH10, U2SURP, SCAF8, SART1, PC, AHNAK, HERC2, TRAPPC9, BOD1L1, TUBA1B, NFATC4, FTSJ3, NUMA1, ALDOA, C1orf174, DNAI1, PHRF1, CDK13, LYAR, KPLCE, RBM39, FAM32A, SERPINH1, RBM28, PRDX2, FHAD1, SRP72, EIF1AX, RPL37A, AKAP17A, PPAN, SHISA9, LRRC74A, NOP56, PKM, SON, SREK1, RRP8, HMGB2, STOML2, RTF2, KNL1, RPF2, HMGN1, GLDN, KIF21B, ASPH, RPS28, PLEKHO1, COL6A6, RIPOR1, RPS20, PAPPA, FHL2, WAC, PDLIM7, PALS1, KRT1, RFC1, GTPBP4, RPS23, MBD1, CST3, RSL1D1, GALNT18, HMGA1, MECP2, MRPL27, GAPVD1, FSIP2, RBBP6, KRT6B, CHD4, RSL24D1, ESF1, NOAZFP, HBD, SPRR2G, PRP4K, SRP14, PPIB, RPL11, WDR46, ABCF1, LARP7, C1orf35, PLAUR, NMT1, SRP19, LRRC58, KIF5B, CCN2, SNRNP70, TTC28, TUFM, TCEA1, PHKA1, DDX18, THOC2, DDX27, RPL18A, LONRF1, ZNF785, RPL23A, COL16A1, SEC62, HNRNPA3, SYN1, MYBBP1A, SMG1, ANKRD11, LLPH, TXN, TFPI2, ALB, UTP3, SAFB, MYO5A, USP34, RPL39, PRDX1, KRT8, CRYBB3, UIMC1
